Paper: PMC11471796
Source: Rummagene, which extracts columns of genes from supplementary tables. Genes are given as human symbols even where the study used another organism, and not in the table's order.

Column: 41598_2024_Article_74962.nxml-Table_1-Genes
Genes (6): GAPDH LEF1 NOG OXTR VCAN VEGFA
